Source: Rummagene, which extracts columns of genes from supplementary tables. Genes are given as human symbols even where the study used another organism, and not in the table's order.

Genes (8): ASGR1, DBT, DLAT, DLST, HK1, KLHL12, PDHX, PML
Column: cells-10-01107.nxml--Target
Caption: spaces and elevated levels of serum cytokines such as IL-6, IFNγ, and TNFα [182]. **Table 1**  Autoantibodies in PBC and PSCPDC-E2OGDC-E2BCOADC-E2E3BPgp210p62sp100PMLKLHL12ASGPRHK1UnclearGp2

Paper: PMC8147992
